Source: Rummagene, which extracts columns of genes from supplementary tables. Genes are given as human symbols even where the study used another organism, and not in the table's order.

Genes (188): CXCL8 TAGAP GZF1 ZBTB21 THBS1 DNTTIP2 CCNL1 SLC16A6 ARL4C G0S2 CDKN1A MTMR3 SERPINB2 FCAR MEF2D KDM6B LONRF3 CDK20 PTGER2 ALAS1 WDR45B CSRNP1 H4C4 TSC22D3 TGFBR1 PLPP3 NR4A2 SLC35E4 VEGFA HCAR2 PRDM1 PLEKHO2 NFKBIA MIDEAS ETV3 IRS2 SERTAD1 BHLHE40 RNMT ADM IFFO2 CREBRF DUSP5 KBTBD2 SAMSN1 PPIF RGCC CCRL2 IER3 EGR3 DNAJB1 OLR1 PPP1R3B IL6 OSER1 YPEL5 TNFAIP3 SMAD7 TRIB1 FEM1C CLN8 MIDN ALG2 TIPARP JMJD6 CD83 IL1A DNAJB9 NOL8 ZNF394 SLC38A9 SERTAD2 TGIF1 NR4A3 GPR84 ADORA2B RASGEF1B GPCPD1 THBD ERRFI1 S1PR2 DLL1 HCAR3 CTNNB1 NR1D2 ZEB2 PTX3 NFIL3 PPP1R15A MIOS MFSD2A ZNF780A SLC7A11 SHB PLEKHF2 EIF5 GPR35 IDI1 PLAUR MSC RBM7 KLF5 TNFRSF11A EDN1 MYADM SLC3A2 OSGIN2 SGK1 ELL2 SBDS TPRA1 PPP1R15B EGR1 RAB1A ZNF669 PLIN2 IRAK2 NFKBIE BPNT1 ZNF331 KLF4 EIF4A3 KDM4C EMP1 TBC1D2B TRMT6 SOCS6 H4C3 ABCA1 B3GNT5 VPS18 OSR2 PHLDA1 HERPUD1 SLC7A5 KMO MET KBTBD8 GPR183 NFE2L2 RRP12 EAF1 EGR2 ELL ARL4A ZNF267 SLC2A3 PFKFB3 FOSB TUBB8 SLC25A33 FOSL1 COQ10B ZFAND2A NOC3L MAP3K8 PTGER4 MAPK6 MAFB GRPEL1 RAB11FIP1 BTBD9 SPRED2 FOSL2 NFKB1 KLHL21 SESN2 CPEB2 ZBTB43 H4C5 INSIG1 GAS2L3 GABARAPL1 LHFPL2 SLC2A14 LPCAT1 TP53BP2 PNP PMAIP1 CYCS NRIP3 BZW1 RABGEF1 PLK2 GJB2 CCL3 DDIT3 TUBB4B
Column: 41598_2019_53020_MOESM2_ESM.xlsx-DatasetS1-Unnamed_6
Caption: of <0.05 and 2 or more-fold changes compared with CD34+cells and monocytes (Data File **S1**)  Dataset S1-4

Paper: PMC6848192
